Gene lists read by software from the paper's tables and supplementary files (Rummagene). Names were converted to human gene symbols, whatever the organism studied; row order is not kept.

Genes (356): WNT2, GLT8D1, EFHD2, UBE2K, SNX9, HMGB3, HMGB1, ITGB8, HOXC6, IGBP1, KDM3A, HMBS, ITGAL, IGFBP7, MLST8, HBE1, RNMT, PTBP1, FARP2, RSF1, KLC2, NONO, CD74, NOLC1, DAD1, PDXK, CTR9, THRAP3, COL6A1, CLCC1, RECQL, DRAXIN, NUDT19, YBX1, FAM219B, TXNL1, AKR1C1, FTSJ3, LIMD1, ITM2A, SAE1, LRRC40, ADAMTS7, UBQLN4, EGFL7, BCAS2, GNPNAT1, BLVRA, KDM1A, MYF5, ABLIM1, RBKS, HCFC1, FGF4, NACA, HDAC5, PHF5A, EWSR1, PGS1, NMT1, CSTF1, ALOX5, ACADL, EPB41, PHGDH, ITGB1, TTYH1, HADHA, FMR1, TCF3, ACTA1, PPP1R12B, COL6A3, CDC5L, ITGA3, SMTNL1, SRSF9, SLC3A2, PRDX2, PDCD5, MRPL27, EHD3, SSRP1, UBAP2L, ARHGEF16, STAT3, XK, DDAH1, F11R, CAD, MBD4, TLR8, LRRC57, RIT2, LSM14A, LRRC34, KANK2, PCTP, DHFR, AEBP1, MEF2D, UBE3C, PBXIP1, PARP1, GALNT7, SVIL, FKBP3, ADAR, SNRPN, CELSR1, CNBP, NDUFS3, OXR1, ACSF2, PEA15, CDK10, HBG1, CD36, ACTL6A, FUNDC1, RPS4X, BASP1, HMGB2, MGP, SERPINH1, SLC4A1, TARBP2, DPYD, COL11A1, LAMC2, MAG, C7, PIANP, TPT1, RECK, ITM2B, MYL9, SORBS2, NUTF2, CYB5R1, TAF15, NAXE, WDR5, CPA3, SLK, NPC2, NASP, PPP6R2, DPYSL2, SOX8, ANP32E, ALDH18A1, PCM1, UBE2L3, ISG15, PLXDC1, APEX1, P4HB, TRA2A, CAVIN2, SLC22A3, LTBP1, MMP2, BBS2, CLASP1, PECAM1, NSMCE2, LHX3, CSF2RB, INTS5, PRMT1, FRYL, MGMT, NAP1L4, RAD23B, OSBPL3, PGK1, PCDHGA5, ROCK2, TMEM52, SEH1L, EHD1, PTPA, VCAM1, GANAB, LMO4, AHSP, FECH, SND1, SASH1, MVK, TSPO, PLOD1, PTGIS, PDAP1, TGM2, NSUN2, NR2F1, DPP4, TBX4, NHERF1, IQGAP1, IGFBP5, MAVS, RBM17, CD82, RASA3, HAND1, PPP4C, ERO1B, EXOSC8, NELL1, ITPR2, DNAJC8, SYVN1, NKD1, ACOX2, CYFIP1, MRAP, MAT1A, CUTA, CMC2, GDI1, PRKCB, CIRBP, PHF14, CPA4, LEO1, FUBP1, STK24, ALG5, RPSA, LIMS1, NPTN, PICALM, NDUFS6, FADD, SNRPA, PDCD4, SERPINE1, CD81, NUDCD2, SYNCRIP, G3BP2, SLC25A37, WAS, SARNP, DUSP3, SF1, ASB4, SF3B4, RPS6KA1, EPB42, MAOB, PYCARD, IDH3A, MTMR9, CAB39, MCCC1, TIA1, HUWE1, LMX1A, MRI1, IFIH1, PRRT2, ADIRF, SELENBP1, FUS, SNX27, ME2, PNMT, HSPH1, DRAP1, RRAS, LIMS2, MRPL2, SRRM1, CERS4, SLC27A3, CCNDBP1, TRIM28, ERICH6, RNPS1, DAZAP1, JAK3, APOB, BPNT1, PDLIM3, ALYREF, PRPF3, CACNA2D1, MTO1, MRPL41, CRABP1, ALX3, TRAF1, THUMPD1, COMT, MAP3K20, UBL7, MRE11, TRPT1, TCF4, STIM1, CHKB, UBE2J1, PDE8B, ARID5B, HAPLN2, SCARB1, SLC29A1, FZD10, MYH9, GNL1, BCL11B, SUGP1, HDAC6, HNRNPD, PSMD4, RPS4Y1, GIT1, TRPC3, TPD52, SNAP23, CLIC4, COMMD7, ILK, PEMT, ACTG2, IDH2, NR4A1, MED12, ATG3, RBMX, RACK1, CAVIN1, TOMM34, MTA2, MYH11, CLASP2, RRAD, SORBS1, NCKAP1, BOLA3, PTPN6, SNRNP70, POMC, ARHGEF3, BCAT2, COL6A2, UTP18, PTGFRN, CAB39L, MDH2, ST3GAL1, PCNA
Column: mmc7.xlsx-MetaCore_Proteo-Methyl-Unnamed_3
Caption: median in the center. See also Figures S2 and S3 and Tables S5 and **S6**  Table S6. Differential Analysis of DNA Methylation, Related to Figure 2

Genes (277): MYF5, SUN1, HCK, TAX1BP3, CEBPZ, SLK, CNBP, KDM3A, PRKCB, IGF2BP2, VCL, RECQL, UBE2I, CYFIP1, BLOC1S1, ITGA3, CSNK2B, ESR1, CAV1, MAVS, TGM2, MORF4L1, HNRNPA2B1, RPS6KB1, GNB2, AGFG1, LAMA3, TXNDC12, HNRNPA1, SVIL, ITSN1, HMGB1, EWSR1, DUSP3, TARBP2, HNRNPD, PECAM1, RAD23B, PLA2G4A, CDC5L, ILK, SWAP70, LAPTM4B, PTPA, NPBWR1, RACK1, MTPN, CD36, GIT1, ROCK2, YARS1, DRAP1, NGFR, MME, SERPINB5, DIAPH1, EI24, PRKAA1, MMP2, THOP1, MYH9, NEUROD1, CDH13, LAMC2, ABCB10, NONO, ADM, STAT3, SMNDC1, PRKRA, MAG, RIT1, YBX1, CAPN1, SYNPO2, EFL1, CSF2RB, SRSF3, UNC45A, PREP, GCA, MYO1C, NR4A1, DNAJC1, HNRNPK, IGF2R, WAS, ZYX, NKX2-5, PLAA, WDR5, APPL2, DYSF, TGFBI, SNRPD2, HMGB2, MSC, FLNA, RRAS, SYNM, PARVB, UBE2J1, ACTL6A, IGFBP5, UBA3, OPA1, PCNA, FUS, GATA3, CNN1, AEBP1, FXN, HOXC6, ITGB1, COPS7A, ME2, ANK2, CTNNB1, OSBPL3, PTPN23, ANP32B, PTPN11, FBXL12, KRT18, MYL6, NR2F1, PARP10, ALYREF, WNT2, CD82, RALA, HOXB5, IGFBP7, P4HB, APEX1, PCM1, SPARC, ACTN1, ERO1B, EPB41, S100A6, HNRNPC, TRIM28, NACA, AGT, CD2, CAVIN1, RRAD, GNAI2, NMT1, FHL1, PARVA, GALNS, PEA15, PFN2, KHDRBS1, CHORDC1, LHX3, CAMK2G, FERMT1, ITGAL, PDLIM7, GNB1, TLN1, JAK3, SMYD5, ICAM2, DSTN, F13A1, HOXB3, COL3A1, PSMD4, SF1, P2RY11, HAND1, ANXA7, IGBP1, CNN3, VAV1, CSRP2, ZNF24, H1-0, BLVRB, TNFAIP2, PARP1, TRA2B, FLOT1, PBXIP1, NES, GLRX, CTSK, SSB, LIMS1, ANP32A, APOB, CSNK2A1, ELAVL1, PDCD10, VCAM1, HEBP1, ARRB1, RAMAC, CD84, PRMT1, CAB39, TIA1, DUSP8, FURIN, SRSF9, RBM8A, SSRP1, RASGRP2, RAP1A, RASA3, PIN1, DR1, SAFB2, LGALS3, IQGAP1, NHERF1, RPS6KA3, SND1, HDAC5, CIRBP, CSK, SEMA3B, KDM1A, FZD10, SERPINE1, IFIH1, UBE2L3, PPP4C, CTR9, LMO4, GIT2, CAV2, KRT19, SYVN1, FLOT2, MEF2D, TCF7L1, SRSF1, KPNA2, TRIP10, GNAI1, SYK, ITGA1, TNS1, FMR1, FERMT2, SOX8, PTN, MAP2K2, VEZF1, TAGLN, DAZAP1, PTPN6, MTA2, HTR2B, HSPB1, HCFC1, MAPK9, FIZ1, RECK, DPYSL2, NRP1, STK24, DPP4, ACTN4, NR2E3, CUEDC2, AGO2, RBBP4, ITPR2, EFHD2, PRPF19, DERL1
Column: mmc7.xlsx-MetaCore_Proteo-Methyl-Unnamed_10
Caption: median in the center. See also Figures S2 and S3 and Tables S5 and **S6**  Table S6. Differential Analysis of DNA Methylation, Related to Figure 2

Genes (553): MAP2K2, RECQL, HSPH1, TXNL1, DPYSL2, RASA3, HSPB1, PRPF3, SPON1, PTN, CRABP1, STX4, GNL1, CAMK2G, TRA2A, ARRB1, RAP1B, CDC5L, CALD1, F11R, ZEB2, ELAVL1, ANP32A, CYB5R1, LIMS1, MDH2, FERMT1, CS, HNRNPA1, ALOX5, DTNA, INTS5, ILF2, SYK, SRRM1, SF3B4, PRMT1, FUBP1, SLC3A2, ARSA, DNAJC8, CAV2, TBX4, APTX, BCAS2, ANP32B, VAV1, VCAM1, TPM2, NEUROD1, WDR5, SRSF5, NKX2-5, FERMT2, SYNCRIP, CD74, STAT3, CAV1, GNB1, SPTB, TMEM52, SNRNP70, ITSN1, DYNLT1, CPA3, FUS, ISG15, SNTB2, CEBPZ, MBD4, PRKCB, SUB1, UBQLN4, IQGAP1, CSTF1, SNRPA1, TGM2, IGBP1, CYFIP1, ARID5B, CAD, LRRC40, STK24, TIA1, PLCG2, COL6A1, HNRNPR, GALNT7, NKD1, KRT7, NDUFS6, KPNA2, DDAH1, ATG3, TNS1, STIM1, MYL9, CSF2RB, FLOT2, COMMD7, CMC2, SOX8, UBE2L3, RBKS, PPP1R12B, ST3GAL1, KDM3A, FAM219B, CIRBP, MAT1A, MRE11, ACOX2, CSK, COX6B1, BPNT1, NPC2, APPL2, SNAP23, NRP1, PDCD4, PBXIP1, TPT1, PDCD5, DAZAP1, TMOD1, CCNDBP1, GOLGA4, YBX1, BYSL, NDUFS3, ME2, GALNS, CAPN1, SELENBP1, LSM14A, RNMT, TES, FSCN1, IGFBP5, ITGB8, PEA15, GNAI1, SLC22A3, LEO1, CNN1, PFN2, NUTF2, CLASP1, NSUN2, BBS2, SNRPD1, NUDT19, SNX9, FHL1, GATA3, HAPLN2, UBE2K, OPA1, CDH13, TGFBI, TPM4, SYNPO2, PCTP, ADIRF, ALDH18A1, AGT, EIF3H, MAG, AKR1C1, MYF5, LNPEP, ACTG2, DNAJC1, JAK3, HCK, MEF2D, VWF, HNRNPD, HSPB6, NONO, TARBP2, HNRNPA2B1, ACSF2, CD2, TPM1, IGF2R, PRELP, MSC, SND1, CLASP2, CAB39L, THRAP3, RPS6KB1, MMP2, PNMT, CTNNB1, SSB, RCN1, TAF15, COL6A3, SERPINH1, P4HB, RFTN1, ANXA7, AEBP1, PLEKHG5, NGFR, PRKRA, RPSA, PRKAA1, CTR9, SUGP1, S100A11, TAGLN, LTBP1, PTGFRN, DIAPH1, EFHD2, SORBS1, ANGPTL2, S100A6, GLS, DRAP1, COPS7A, FURIN, LHX3, TGFB1I1, AGO2, PCK2, ACTL6A, DPT, ACTN4, DAD1, USP39, ITM2B, AGPAT2, ENTPD1, DRAXIN, TLN1, FLNA, AHSP, TCF7L1, NR4A1, COL3A1, UBE4B, FKBP3, UBE3C, THOP1, SGCB, PARVB, MAVS, GLT8D1, LRPAP1, EIF4H, MRPL27, SPARC, FUNDC1, CAVIN2, CAB39, SASH1, TAC1, GOT1, RAP1A, ZNF24, NAP1L4, NAXE, SSRP1, MATR3, LIMD1, MAP1B, PCNA, SRSF1, MTO1, CDK10, NHERF1, SNTA1, COMT, FRYL, SEMA3B, SNRPA, GOPC, PLOD1, BOLA3, YARS1, GANAB, PPP4C, PHF5A, BPGM, STMN1, FGF4, VIM, HCFC1, EWSR1, WNT2, FLOT1, SF1, NACA, RBM8A, CD81, FTSJ3, EXOSC8, HMBS, GDI1, DHFR, MLST8, ALX3, MT-CO3, ITGAL, MYH9, CAVIN1, POMC, ARHGEF3, CTSK, RO60, DYSF, RBMX, ALDH1A2, ALG5, ADAMTS7, HMGB2, MTMR9, NASP, NES, ERICH6, HOXC6, KDM1A, ADM, PGS1, UBL7, ACADL, ASB4, FLNC, GNPNAT1, HAND1, SMTNL1, HDAC5, ADAR, NSMCE2, RALA, EPB42, IDH3A, KANK2, GLA, S100A9, SLK, FADD, LMO4, SRSF9, DSTN, RNPS1, SYNE3, CD36, MRPL2, AMPD2, SLC4A1, ANK2, HACL1, ITM2A, ESR1, CAPN5, KCNA2, SEH1L, SVIL, MVK, CACNA2D1, PHGDH, SRSF2, PRPH, HBE1, STX1A, RPS4X, PIK3AP1, COL6A2, USP24, GORASP2, HNRNPK, G3BP2, RECK, EIF4G3, MME, NUDCD2, MCCC1, HNRNPDL, ITGB1, RPS6KA3, PDLIM3, LRRC34, RBM17, APOB, LIMS2, ZYX, FMR1, PCM1, PRRC1, CUTA, SERPINE1, NPTN, PGK1, ME3, FARP2, PTBP2, PDXK, ARHGAP1, PALM, TRIM28, SYNM, ACTN1, GNA11, AGFG1, TTYH1, POLD2, PQBP1, UBE2J1, RAD23B, BASP1, FZD10, EPHX1, SYVN1, MAOB, PTPA, MAP3K20, SORBS2, TRAF1, GNB2, ILK, SLC29A1, ARHGEF16, VCL, SAE1, SNX27, CLIC4, MTA2, PLXDC1, KLC2, PIN1, EHD1, PICALM, CSNK2A1, PDLIM7, WAS, TOMM34, NMT1, UTP18, HMGB3, SDK2, SNU13, NR2F1, PTPN11, RSF1, TLR8, TRPC3, ALYREF, IMPDH2, HNRNPH3, MTPN, UBE2I, BCAM, KHDRBS1, CPT2, DUSP3, KRT18, SCCPDH, CCT6B, ADGRE5, HUWE1, DPP4, PARP1, CNN3, UBAP2L, SLC27A3, PECAM1, TNNC1, HNRNPC, KRT19, NIBAN1, PTGIS, PHF14, NT5E, COL11A1, CNBP, MYH11, FIZ1, ANK1, CERS4, HEBP1, ABLIM1, LGALS3, EHD3, CD82, CASQ1, SST, EGFL7, C7, BLVRA, BLVRB, HADH, ITPR2, H1-0, PDE8B, ITGA3, GNAI2, UBLCP1, MAPK9, SNRPN, FBRS, PLA2G4A, PSMD4, EFL1, ALDH6A1, HMGB1, EPB41, ACTA1, IDH2, FECH, RRAS, DPYD, LIPE, IGFBP7, ALAD, IFIH1, PPP6R2, CKB, VAT1L, LAMC2, APEX1, TSPO, RIT1, PIANP, SARNP, TPD52, ROCK2, ANP32E, MRI1, STOM, MPI, CLCC1, AP1B1, PRDX2, LRRC57, GIT1, GCLC, PDAP1, EXOSC9, PTPN6, MGP, EXOC8, RACK1, RRAD, SPTAN1, THUMPD1, RTKN, ERO1B, OSBPL3
Column: mmc7.xlsx-MetaCore_Proteo-Methyl-Unnamed_15
Caption: median in the center. See also Figures S2 and S3 and Tables S5 and **S6**  Table S6. Differential Analysis of DNA Methylation, Related to Figure 2

Genes (612): IFIH1, MTA2, HSPH1, PRPF3, CTNNB1, TPM1, BLOC1S1, NPBWR1, SELENBP1, FBRS, SNRNP70, FXN, UBE4B, TXNL1, DTNA, HOXB5, SASH1, S100A9, RTKN, EIF4G3, ACSF2, FLNC, SNRPD1, CDK10, IDH2, TRIP10, IGFBP7, COL6A3, GNA11, FIZ1, ARHGEF16, CTSK, SNRPA, DNAJC1, KRT18, PDXK, CSNK2B, RECQL, SNTB2, SRSF9, TMEM52, CAB39L, TRAF1, S100A6, FAM219B, TMOD1, FGF4, SYK, TBX4, LMO4, EXOSC8, ERBB3, TPM4, TAC1, SLC22A3, SMTNL1, MT-CO3, POMC, YBX1, RNPS1, LAMA3, GORASP2, SCCPDH, ME2, CD84, GALNT7, FLNA, NHERF1, ITPR2, NUDT19, SARNP, ACOX2, AGT, TGFBI, ISG15, MDH2, SRRM1, PDCD5, ARHGEF3, VIM, VCL, MTO1, NR2F1, KLC2, YARS1, GNB1, CEBPZ, LTBP1, POLD2, STMN1, IMPDH2, NDUFS6, CSK, ME3, MAP1B, ESR1, SEH1L, CCT6B, FBXL12, NES, COL3A1, SLC4A1, GLT8D1, NR4A1, ILF2, SERPINE1, LIMS1, ANK1, UBLCP1, SDK2, NUTF2, VEZF1, HNRNPH3, PDAP1, EXOC8, SVIL, AHSP, HMGB1, GIT2, DYSF, FLOT2, RIT1, PHF14, PLAA, UBA3, TES, MYH9, FERMT1, PGS1, HMGB3, COX6B1, EFHD2, ROCK2, CAB39, NPTN, LIMD1, ITSN1, PDCD4, CAV2, F13A1, RNMT, GNL1, LAMC2, DPYSL2, TAX1BP3, NPC2, SAFB2, GNPNAT1, GNB2, LGALS3, PECAM1, TSPO, FZD10, FUNDC1, HADH, EHD1, MVK, DPYD, RECK, LRRC57, RBMX, DPP4, KRT19, THOP1, GOLGA4, JAK3, FRYL, UBQLN4, FHL1, SNRPA1, ANK2, ACADL, ITGAL, SNRPN, EPB42, PARP10, FKBP3, HNRNPC, UBE2L3, PCK2, ASB4, PDE8B, MYO1C, SRSF2, SYNM, SYNPO2, LRPAP1, MTPN, PDCD10, BASP1, PNMT, SND1, TARBP2, LNPEP, RO60, G3BP2, PHF5A, MYH11, EI24, RPSA, VAV1, HNRNPD, ELAVL1, MORF4L1, TGFB1I1, PSMD4, APOB, VAT1L, PARP1, SLC27A3, NT5E, RBKS, KHDRBS1, TNFAIP2, NAXE, HOXC6, CLCC1, CRABP1, CAVIN1, ERBB2, IQGAP1, SNTA1, GNAI1, HUWE1, ALOX5, GLS, CD81, AKR1C1, BCAS2, PRKAA1, ADAR, HNRNPDL, AP1B1, PFN2, CAV1, ATG3, LRRC34, ARHGAP1, HEBP1, PRDX2, CDH13, STIM1, HNRNPK, CD2, SRSF5, MYL9, DUSP3, CALD1, VWF, SPARC, GNAI2, NDUFS3, OSBPL3, BOLA3, TAF15, LEO1, PRMT1, ARRB1, INTS5, PCM1, HSPB1, PBXIP1, FBN2, WDR5, TTYH1, PQBP1, MRPL27, CACNA2D1, NIBAN1, RASGRP2, LRRC40, THRAP3, SLC29A1, EIF4H, GLA, RAMAC, PARVB, ANP32B, DNAJC8, MYL6, PTGIS, PCNA, HCK, PIANP, CUTA, TRPC3, WAS, SLK, PTPN11, CLASP1, COL6A1, SRSF1, CSTF1, SORBS2, CUEDC2, PGK1, USP39, ITGA3, P4HB, ACTN1, RPS4X, WNT2, BPGM, PLXDC1, IGF2R, COMMD7, FARP2, SERPINB5, UBE2J1, ARID5B, UBE2K, PICALM, ITGB8, ANP32E, PHGDH, ADAMTS7, DRAXIN, NASP, SUN1, HMGB2, NMT1, TRIM28, MME, SEMA3B, CSF2RB, HNRNPA2B1, SSB, RBM8A, RAP1A, COL11A1, RSF1, SYVN1, PDLIM3, TLR8, FERMT2, HNRNPA1, CLIC4, UBE2I, TIA1, KRT7, ZYX, MAPK9, SMNDC1, PALM, HOXB3, GOPC, PLEKHG5, MGP, CTR9, TAGLN, USP24, MAOB, PRELP, AMPD2, TRA2B, HAPLN2, ARSA, FUBP1, COL6A2, LHX3, ACTN4, ITM2B, GCA, DAZAP1, STAT3, ZEB2, ADGRE5, GANAB, TXNDC12, ANGPTL2, CAD, SUB1, BLVRB, SNX27, ALDH1A2, FLOT1, BLVRA, RPS6KB1, ITGA1, ERICH6, GATA3, P2RY11, GLRX, PRPF19, CLASP2, PTPN6, F11R, PLOD1, MCCC1, PIN1, APPL2, CS, NR2E3, RASA3, DIAPH1, EIF3H, ACTA1, FURIN, SUGP1, PEA15, PIK3AP1, PCTP, PPP6R2, VCAM1, CYFIP1, ABLIM1, ILK, PTGFRN, STX4, CDC5L, IDH3A, NONO, TRA2A, CD74, SNU13, MEF2D, CNBP, RALA, MAG, AGFG1, BCAM, BPNT1, SMYD5, SYNE3, COMT, AGPAT2, ADIRF, SF3B4, SNAP23, SYNCRIP, NRP1, TNNC1, NUDCD2, KDM1A, NSUN2, LIMS2, APTX, CIRBP, SLC3A2, NAP1L4, EWSR1, CNN1, SWAP70, KCNA2, IGFBP5, EGFL7, HDAC5, ICAM2, LAPTM4B, PDLIM7, ANP32A, H1-0, MAT1A, MYF5, PLA2G4A, SAE1, MAP3K20, UBE3C, MATR3, CSNK2A1, GDI1, MSC, CMC2, FTSJ3, FMR1, EXOSC9, C7, IGBP1, EPB41, UTP18, DR1, DPT, NACA, CPA3, SOX8, CAMK2G, ALDH6A1, SPON1, RFTN1, PTPN23, CPT2, KPNA2, RBBP4, TPM2, FUS, ALDH18A1, RAD23B, NKD1, IGF2BP2, NSMCE2, EHD3, KANK2, RACK1, STOM, CNN3, ITGB1, SRSF3, COPS7A, CASQ1, MTMR9, EPHX1, RBM17, CYB5R1, PLCG2, RRAD, NEUROD1, SGCB, SNX9, HTR2B, ST3GAL1, HSPB6, PTN, PRPH, PTBP2, ALG5, MBD4, APEX1, NKX2-5, HBE1, NGFR, TOMM34, TLN1, SST, PPP1R12B, TCF7L1, UNC45A, ZNF24, EFL1, DHFR, DAD1, DUSP8, PREP, FSCN1, OPA1, ACTG2, HACL1, GCLC, HMBS, ANXA7, ENTPD1, HNRNPR, LSM14A, ADM, PTPA, PRKRA, GIT1, TPT1, SF1, MRPL2, MMP2, AEBP1, SERPINH1, RPS6KA3, PARVA, THUMPD1, BYSL, KDM3A, S100A11, ACTL6A, CCNDBP1, PRKCB, MLST8, MRI1, CKB, RCN1, ABCB10, LIPE, CAVIN2, ALYREF, BBS2, ERO1B, SPTB, RRAS, DDAH1, MAP2K2, STX1A, FADD, GOT1, RAP1B, STK24, SORBS1, CD36, PRRC1, ITM2A, DSTN, UBL7, MAVS, CAPN5, CAPN1, DERL1, SPTAN1, CSRP2, DYNLT1, ALX3, ALAD, PPP4C, SSRP1, GALNS, MPI, FECH, CHORDC1, DRAP1, TGM2, MRE11, AGO2, CERS4, TNS1, HAND1, CD82, HCFC1, TPD52, UBAP2L
Column: mmc7.xlsx-Proteo-Methyl_SumUp-Table_S6_Related_to_Figure_2_Differential_analysis_of_DNA_methylation
Caption: median in the center. See also Figures S2 and S3 and Tables S5 and **S6**  Table S6. Differential Analysis of DNA Methylation, Related to Figure 2

Genes (2053): UBE3A, MYO9A, SLC1A4, MARK3, LONRF3, RHOBTB2, OIP5, LYST, RETREG1, FOXN2, TSKU, MAN1A2, RP9, DRG1, PER3, PRR5, TRIT1, TRIM39-RPP21, TEDC2, SLC43A3, GALNT17, PTCD2, GCN1, RPRD2, FCHO2, GAS2, ARHGAP5, AQP7, EEF1D, HM13, DTNB, ENDOD1, PLXNA3, ADAMTS9, NCLN, BCKDHB, ARHGEF28, PRKD2, TASP1, FANCC, ZDHHC17, VPS72, PDP1, MED21, RAB39B, CYP21A2, PRRT3, NDUFS3, HMGB3, RTCB, DGAT1, EXOG, GOLIM4, EPHX4, ELP5, INPP1, HAGH, WARS2, RRAGB, ARGLU1, TELO2, PRIMA1, CRABP1, TBC1D8B, ZNF142, PPL, TMEM245, ACTR3, LAMP2, PLIN4, BCORL1, ECRG4, S100A1, TMEM263, DENND5B, FIP1L1, CCDC88A, DOCK7, PRR14, MGAT1, CHRNB2, HADHA, AHCYL1, STAT2, RRP12, NSUN2, DCP1A, SLCO6A1, TIPRL, FN1, NECAB1, PLEKHM1, MTDH, GUSB, DHRS7, DOLPP1, SPSB1, NCAPG2, VPS51, SAR1A, COL11A2, RPS6KA5, EHHADH, LAMC1, UPRT, PLPP5, ZDHHC4, TRIM66, CGGBP1, EPG5, OS9, PNMT, CKAP4, DEPDC1, UBA5, LGI3, SFRP1, SLC25A39, SPTBN2, FBF1, ZEB2, DCUN1D5, NME4, PRDX5, TEN1, KIAA0930, RUFY2, DNAJC1, RHBDF1, SCAP, STARD6, POLA1, LARS1, TMEM63B, TMEM209, IVNS1ABP, NEK4, RXRA, FBXL12, INO80E, COPS2, ARFIP1, FSTL1, SQSTM1, TNPO2, MAPRE2, SLC37A2, TM9SF3, SPRTN, PTPN4, RYR1, CRTC2, MYO10, GAS2L3, NAT14, RCBTB1, ATP6V0A1, TMEM109, NEXN, NDUFAF7, TRIM2, WDR45B, CYP39A1, ZMYND11, TRAPPC13, CHMP2B, TOGARAM1, C7orf57, ALG2, PRKCI, ELOVL6, TTC31, STXBP4, SKI, TIA1, NEK2, NIN, RPS6KB2, ANXA7, TMEM88, MRPS22, PTS, AGMAT, SYNM, FLT4, P4HB, CHD6, CNBP, TFAP2A, ATP13A3, OTUD6B, SBNO2, NUP155, YTHDF3, ADGRA3, CENPT, TIMP2, SLC30A9, TBC1D9B, SERINC3, DIP2C, TARS1, DHX16, MCM6, RGS3, PMPCB, DROSHA, FKBP3, INPP4B, B4GALT6, IMMT, ANKS1A, NPL, NEMP2, NSD3, NKD1, PABPC1L, GALC, ARHGAP40, NSA2, CERS2, STEAP2, VASH1, PSMB5, BMPR1A, TBX3, SSR1, PLEKHA1, LY6H, ACTL6A, CCDC6, CFAP70, URI1, PHF20L1, TLR2, PPP6R3, MORC3, MYH11, DGKZ, SPHK1, FREY1, KCNK12, MDC1, SDHA, RANBP10, BTG2, ZFPM2, CTH, DOCK5, DZIP1, BASP1, TMEM65, RAPGEF5, SLC39A14, MYBL1, RO60, FAABTP, NAGS, FBRSL1, CDH13, STAB1, CHD9, SPSB3, LATS1, TOX4, CAVIN2, MECP2, SACK1C, TDRP, NSUN3, BICD2, UCP2, C20orf96, RRP1B, TMEM92, C1orf74, RRAS2, NRP2, AACS, SOX10, SMARCD1, LRRTM4, TM6SF1, FBXL3, ACO1, RASAL2, CCAR1, FSD1L, PRPF38B, TGIF1, GNA12, AP5Z1, DDOST, HIPK2, NIFK, TMEM64, SLC27A1, USP7, SERPINE3, NUP210, E2F7, MDM4, CCDC15, FNBP1, BPTF, FUT1, SRSF3, SAMM50, SRF, CEP68, TULP2, GALNT1, SH3PXD2A, CMTM6, PUS10, NIPAL3, NR2F2, PCNX2, CPEB4, MRPL36, DCUN1D1, LSAMP, FXR2, LEAP2, SPTY2D1, NDRG1, PCLAF, ATP6V1G1, PCDHAC1, PLLP, TMEM150A, TCEA2, AMMECR1, PRELID2, WDR31, CMPK1, PHLDB1, GIN1, DNAJB14, PDCD10, INTS3, COQ2, PRKCZ, DNAJC18, GPC6, SLA, DNAJB5, COL15A1, NFATC2IP, NAA30, MEI1, CACNA1C, GCA, RMDN2, SDC2, CARS1, TIGD5, DDX54, STAU1, PALB2, CENPE, TMEM161B, OXA1L, GNL3, RNF213, TNS3, XRCC3, CD302, BBS2, PAXBP1, SLC7A5, GPBP1L1, SDK2, WDR43, RNF146, CHTOP, PBX1, MRPL45, NAPB, RCOR3, ACADS, DDRGK1, VARS2, TRABD, ADAR, PPP4R3B, MAF, RXRB, SLC30A5, ADARB1, SLC25A45, MRPS18B, HPF1, NHP2, SORL1, ARL14EP, FAF2, TRIM14, SPTB, IGLON5, DUSP14, DNM1, IL5, THAP3, SGSM1, ATP5F1B, OSBPL11, NR1H2, GAREM2, PHF1, ST8SIA6, FXN, NPTN, KAT6A, FER, USP43, CMC2, EDNRB, ADD3, TGFA, GLRX, CENPF, SLC44A2, MB21D2, PLIN1, LRCH1, TRMT13, VIRMA, SIRT7, DNM1L, LMTK1, ZNF629, CRCP, TRIM36, MAN1A1, FAM171A1, CLN6, PYGO1, BLTP3B, DXO, TSN, POP7, HLF, FAM149B1, PRDM4, LIMD1, ZBTB48, TGFBR3, ADIPOR2, MAP3K15, STIL, PLEC, NFU1, COG3, RPLP2, ECHDC3, APAF1, JAKMIP3, STUB1, LSG1, CCND1, FZD2, HP1BP3, LRRC8E, GNMT, HDHD2, ZNF536, GAK, TRAPPC11, SLC7A7, BAZ2A, SMURF1, MXD4, BAZ1B, AZIN1, PMP2, FUT8, IFT38, RBMS1, MLLT10, VPS26A, GALNS, NAB2, SPRED2, N4BP2L2, TSG101, KANSL3, RBM38, HK2, SLC39A13, RAPSN, NOP16, CA13, OXTR, RAB11FIP5, PPIL1, PPM1L, PINK1, PDE7A, CENPI, ZNF135, DCC, COX10, GNAL, EMP2, CEMIP2, ANXA11, CLDN9, MAFK, LAT, KLHL3, HIVEP3, COL5A1, PINLYP, ANKRD46, CD9, SOCS3, STON2, CCT4, GALNT12, EGR3, SRXN1, SDE2, FANCE, SF1, GFUS, CLDN19, RPL24, TIAL1, PROCR, UBXN4, ZFC3H1, CORO1C, TMEM70, UBE2O, GOT2, PPP5C, PIM3, KSR1, KCTD9, RALY, ACAD10, TMCO4, EXOSC8, THYN1, KDELR3, NEK9, SDF4, DUS3L, FAM161B, ST3GAL1, NUDT8, RAP2B, DDX21, RPN2, PRKD3, GINS3, EDA2R, KLC2, TOP6BL, ARHGAP39, SOX5, ZBTB9, GSK3B, GDF10, ITGB5, CDC16, GKAP1, GLYR1, PALMD, DOT1L, NRP1, MRTFA, TMBIM1, RPL34, PSMC3, GET3, C8orf88, NARS1, CANX, DGAT2, CARD6, LMF1, LRRC32, TTF1, SIAH1, TEAD1, ETHE1, DIMT1, HEXIM2, TNFRSF21, PXK, ADCY6, NAE1, PKMYT1, NOLC1, ST8SIA4, PIWIL4, CNTF, SNRNP25, SP4, SNAPIN, NRM, SSPN, SLC10A5, KLHL36, CNOT10, PLEKHA7, YBX2, ZNF326, DALRD3, CHID1, TXNIP, SAMD4A, MPHOSPH9, TET3, COQ9, NGFR, SPAG9, YTHDC1, CDK5, SUB1, COX7A2L, ATOSA, TANC1, GLDN, PREP, CDC14B, DPEP1, EGFL8, MGLL, SPATA24, OXR1, GTF2E2, DGKA, RYBP, POP4, DHCR24, PIGB, PRSS23, TUBD1, C2CD3, ARPC1A, GRAP2, CDV3, DNAJC7, HSPG2, RASGEF1C, PPP3CC, DTWD1, UBFD1, FAM168A, SUPT5H, SLC9A1, TUBB2B, KLHL7, VWA5A, TRA2A, GTPBP2, DUSP11, CBX2, UBE2E1, SLC44A1, ARRDC3, PLIN2, NUP50, AKAP6, SSH1, RAD54L2, BICRAL, SCO1, RBL1, LDLRAD3, DCLK2, DPP8, NEDD1, RCBTB2, TSFM, WHRN, ABHD10, VLDLR, TNPO1, DHX40, BRPF3, ZNF425, OSBPL10, AARS1, IP6K1, CDK6, CARD19, GTF2I, BPGM, GTF3C2, CRLF1, PTPRJ, GPAT4, KDM3B, CPNE1, CPSF4, TOMM22, STRN, MICU3, RASSF8, FOXK1, EML5, ITPR1, VWA1, NSD2, COX20, PGD, NSMCE1, SDC3, SACM1L, FYN, HNRNPM, FAM171B, RCC1, DDAH1, RPL12, RFXANK, ASXL2, ZMIZ2, MYRIP, CPVL, NAV3, STARD5, AASDHPPT, APIP, RSF1, XPNPEP1, RWDD2A, POGLUT1, SRPRA, PRR5L, SMC1B, CDH22, USP27X, LSM1, NDRG3, COPS4, STAMBP, PLPBP, FAM53B, ABHD16A, HMGXB4, OXSM, ARVCF, FGFR1OP2, ZNF189, SERPINA6, ABCC5, USP39, YEATS2, IGSF8, PSMA3, ZCCHC9, RRP7A, PTP4A2, UBA7, MTMR1, KLF7, WIPI1, ZCRB1, AGGF1, BYSL, MRPL16, ISOC1, GIPC1, SPPL2A, FNDC4, TUBGCP6, ROCK2, PSMA6, NUBP2, FBXL4, LSM12, KIFC3, SYNPO, SIL1, OARD1, RAN, SLC30A6, ZDHHC14, ATE1, CCKBR, RETSAT, ALDOC, MTMR10, SYT6, SEC14L5, IGF2BP2, PBLD, RPL7L1, TMPO, PPP1R7, SEC61A1, COX15, SFMBT1, HNRNPH3, INTS1, SPRING1, CSE1L, ACOX1, MRPS31, ULK4, RHOT2, TNRC6C, SNRPF, KLHL18, IFT57, FRYL, CDC25B, CAMSAP1, AVIL, KIF11, BRD4, TBCK, MYL12B, TMEM243, TMED9, DTX4, MTA1, C1QL3, COPS3, TFEB, SLC4A7, RPGRIP1L, GTPBP1, PDRG1, LAMA3, IKZF4, RIPK1, GDNF, PLCG2, CHSY1, RNF122, MCAT, CES4A, DIPK2A, SLITRK5, JPH3, TFE3, CDH19, WIPI2, NPRL3, PTP4A1, GNB2, BCL9L, IFNGR1, P4HTM, TTPAL, CEACAM19, GGA3, PFAS, SLC71A1, API5, AP4S1, ZBTB14, MICAL3, PPP2R5D, CCDC14, TBX2, NR3C1, GPD1, TENT5A, DCUN1D3, S100A13, GNAZ, DEDD, LYSMD4, PLA2G10, TXNDC15, CCDC18, WSB1, ATP5F1C, SHROOM4, CIT, PEX6, ZYG11B, ARHGAP23, FEN1, JMJD6, RFX3, BBS9, PLEKHH3, CREBRF, PKDCC, NRIP2, SOS2, CNPY3, ASPH, ZWILCH, CRACR2B, ARHGAP45, ZHX1, MMACHC, PRKG1, ENDOG, C11orf24, GRN, KANK3, SLC25A38, ADCY9, COL4A2, ARHGAP24, EIF4G2, CMC1, ZMPSTE24, PARP1, SLC9A6, PES1, SLC25A43, ORC4, PIK3CA, PAFAH1B3, CYP20A1, CDC42EP1, TMEM167A, EEFSEC, LEPROT, AP1S1, TESK2, PDYN, B3GALT2, TGFBRAP1, SLC12A2, PDGFRB, UBE2V1, IDH3A, UBE3B, OGFOD2, MSRB1, LRBA, IST1, TAOK3, DGUOK, BCL7A, CIAO2A, SESN1, TIGD1, USHBP1, ATP6V0B, CC2D2A, SEMA3C, GPR68, ITGAL, LRRC8C, PSMG3, MTIF2, PPP1R11, CYB5R3, MAPKAPK5, SLA2, DEF6, NR1D2, ST7, ADAMTS7, CYP1B1, NUCKS1, PPT1, CMTM3, GMPS, SUV39H1, ZFP36, IPO11, SV2C, ITGB1BP1, CTIF, SLC51A, PPIE, USP34, DDX52, MRPS5, MAST2, IGF1, CSNK1E, PURB, TNFRSF9, PCNP, MORN4, CDC27, ABCC1, ANK3, STARD3NL, NANS, DNAJC19, CDC37, GNB4, ZDHHC24, ITPRID2, TERF2IP, NDUFV1, ZNF451, LYPD5, NADK2, HMOX2, GRB2, FRMD4A, NOTCH1, FRMD8, MMP16, RCCD1, BMP2, XPC, SLC16A3, SH3GLB1, TMEM74, SOCS2, CDNF, ELF4, PDAP1, MED20, ESCO1, NLGN3, CTDSPL, CYLD, MYO1C, CYB5R2, DIP2B, CDC73, HSD17B14, SLC35F5, PGAP3, SLAIN2, OLFML2B, PPP1R1B, NCOA2, MFSD6, RSPRY1, CAPN1, PCDH9, SFXN1, DPM1, CILK1, TSLIG3A, IQSEC1, RNF216, ATAD1, FAS, DUSP5, MCOLN2, NT5M, PRPF40A, PRUNE2, FZD6, CRIM1, RESF1, UBR5, NAV1, SCHIP1, TPGS2, RNF10, EGFL7, GDPD5, AIG1, C1orf174, TENM3, SPARC, PSMD4, DRP2, CCNB1, SH2D2A, HELLS, FCER2, LIN37, GPATCH11, PIEZO1, CEP97, URB1, TEAD4, TMEM181, ARL2BP, UBR2, AAMDC, GTPBP10, MPST, FZD1, TGIF2, PARP16, ARL8B, TMEM184B, UBE2T, AHR, C1GALT1, SURF4, GOLGA3, GOT1, MAP2K3, SOX9, TMED2, RBM27, CORO1B, MED15, STK39, ARFGAP1, SIK3, SMAD3, BLMH, REXO2, LLPH, CBX5, DMBX1, GTF2A1L, RALA, NPR3, ABI2, FARP2, HDAC5, RECQL4, UMPS, TMEM41B, TIMCC, SDS, SOX3, HBEGF, CDC42EP4, PCYT1A, H6PD, TCF4, SKAP2, TMOD3, ZNF618, IDH2, REST, RELN, CRAT, CHCHD3, GCLC, VARS1, TBC1D31, PLXNA1, NAB1, IQGAP1, PPP1CB, LRRCC1, SCOC, P2RX4, HTR1E, SETD3, NR4A2, QSER1, STK24, PIM1, LRRC8B, BPNT2, ASXL3, INF2, FLT3LG, SMARCE1, CMTM5, ARHGDIA, STAC2, PIP5K1A, WBP4, CFL2, EPCIP, TTLL1, KLHDC4, EDC3, METAP1, RELT, KCNK7, OGFOD1, TNRC18, BUB1, SBF1, FKBP5, EXOC6B, GPR157, RAB12, CARNS1, PLA2G6, XRCC1, CBX7, TPK1, NUP205, ANAPC13, MTRF1, FNBP4, CCDC134, CDIPT, YPEL2, DLG5, RND3, STK25, PAQR4, THOC1, AMPD2, CNOT11, MFGE8, MIDEAS, TBKBP1, GNAQ, IL7R, ENOX2, DOK4, ARFGAP3, TASOR2, ORMDL3, TCERG1, RNF139, SNAP25, HNRNPA3, NFKBID, EPB41L5, PPFIA1, CLDN12, CAVIN1, TMTC3, ATF4, ATP11B, ZMIZ1, ZCCHC24, SPTBN1, SRSF11, KIAA0319L, MTCH2, AATF, ANKRD28, CBLN1, C5orf22, MMADHC, DYNC1LI1, TUBG2, TRPM7, STARD3, CHAMP1, PEX16, INTS2, DENND1B, RPLP1, ATL2, TLE4, BAIAP2, SORBS3, TENT4A, NDUFS1, JARID2, HEXD, LARP7, TRAPPC12, DGCR8, METTL5, VSIG10, COL1A2, TCF20, NAA50, BIRC6, NEMP1, NFYC, ANAPC5, SNX15, GALK2, ZFHX4, ACTR6, YARS1, CNTROB, LRRC14B, CSRP2, CSNK1D, EVI5L, NEO1, AHNAK2, ZFHX3, RAB11FIP1, CFAP57, APMAP, MCOLN1, TPX2, LRIG1, YWHAZ, POLR3C, USP47, ARNT, SETD7, UROS, RAB11B, MCM4, AMBRA1, VPS26B, TGFBR2, GDPD3, MPG, TSPAN9, NSDHL, SKA2, ETV1, FAAP20, MAML3, PDGFC, RAD54B, SOX6, NUP85, RBMS3, ZFTRAF1, SNTB2, PKD2L2, TRAPPC10, NLN, TSPAN15, CCDC77, TBC1D15, UCHL3, IFNLR1, ASH1L, PUS1, RILPL1, MKI67, ANKIB1, TMEM108, GNS, SLC2A8, BORCS8, DUSP19, TPRKB, FBXO45, CLIP2, AP1AR, AADAC, TIMM8B, UBN1, SRSF5, WASL, HAS2, GRB10, VPS33B, TMEM18, FNDC3A, CCDC3, CYBRD1, PAIP2, LRCH3, VIM, SREK1, AKAP8L, GXYLT2, FLNB, PREB, SOCS7, ATP8A1, RWDD1, ORC3, VPS4B, IRF2BPL, DLG1, CYP7B1, NEK7, SAR1B, ALG5, SPIRE2, PSMD12, RHOBTB1, TNXB, HDAC7, NARS2, ZNF496, RBL2, HNRNPA2B1, LUC7L, LRCH2, TRIM45, COMP, SH3KBP1, MEGF9, SBF2, CD63, HMGCR, LHPP, RMND5A, MEIS1, B3GNT9, KIF2A, FOXP4, NSUN4, ANKRD13C, PEX1, CLN5, CPSF1, TET1, MXI1, SRGAP1, PARVA, SLC25A3, CCDC62, NBN, BCCIP, ACBD4, RNF141, ARHGEF9, SLC38A9, HNRNPDL, MET, ERBIN, PHF14, SBDS, THUMPD2, CBX3, SNAPC2, TNK2, CDK7, CCL27, RECQL5, APPL2, GNA13, NOD1, CWC27, TM7SF2, EWSR1, RALGAPB, PNISR, IL34, ITGA6, TEX38, E2F5, EIF3L, PCGF2, MAGI1, BBS4, APPBP2, TKT, TTI1, USP40, TRAF6, IPMK, JAG1, ATAD2, SLC25A30, POLR1A, CERT1, CREB3L2, PRRC2A, NRF1, STAT5B, BCLAF3, DIPK1B, RXYLT1, HGS, CWF19L1, ENSA, EFEMP1, CNOT6, RAB31, GSDME, HK1, TXNDC9, PPP2CA, RUNDC3A, RNF180, AVPI1, MYL1, DAB1, TAOK2, TUBA1A, OTUD7B, ERGIC3, TTC17, DCAF1, BCAS2, CS, CPNE3, VCP, MAP4, SPECC1, RFX1, ZFAND5, YAE1, CCDC25, STAT3, EBNA1BP2, PHF20, NRG1, PDCL, SECISBP2, MACROH2A1, BOLA3, SPATA9, RNF6, UBE2D2, SUPT7L, MCOLN3, LARS2, TNNC2, POLDIP3, UBE2I, KCTD3, LPIN1, CDKN3, BCL2, AGO4, OGA, RDH5, FTO, TLE1, NLGN2, NELFCD, MGAT5, XRCC2, ERMP1, TRMT10B, MYBPC2, ENDOV, RHOQ, LANCL1, FBXW8, SRP72, ME2, ELP2, PDS5B, STX2, SNX30, BBS10, POLR2A, KLC3, AMT, IWS1, KIF9, ETNK2, STIM2, CIDEA, SECISBP2L, EDEM3, SASS6, IGSF11, ARFGAP2, EIF3D, SPTA1, ASF1B, ADI1, CYP2R1, CRYZL1, GTF2A1, CTR9, AGPAT2, SLC35A3, CRBN, GNRH1, SLC46A3, RBM26, CAMKK2, KBTBD3, SLC23A1, BRD2, ANKFY1, CRY2, MYOZ3, BBX, SEC63, SLC7A6, SLC39A11, CDKL3, SLC25A18, ABCA4, ATAT1, SETD5, IMMP2L, SGSH, PDCD2, NUP210L, PPP2R1B, MARK1, CACNA2D1, KIAA0513, AGPS, RICTOR, TXNL1, SCAND1, SIT1, RPGRIP1, SS18, KIF23, B3GLCT, VASP, DIP2A, DYSF, CCDC30, SUOX, CCNT2, DCX, SMARCA4, OTUB1, KPNB1, EN1, MMP24, GAR1, EXOSC2, BLTP2, SF3B3, ACSF3, KIF1C, LDB1, KLF6, SMCR8, DNTTIP1, CCNL1, JOSD1, HECTD4, RIOK3, SMAD6, IL1RAP, MORC2, ZNF668, IFIH1, EPHB3, DIRAS1, TBCEL, STOX2, DHRS13, RERE, ULK1, PRP4K, DEPTOR, OSBPL3, WNK1, SMAD4, IKZF5, ADAM22, CUX1, TEX15, ANAPC16, PLEKHO1, SLC1A1, ABRAXAS2, RNF138, SLC7A1, ATG101, S100A14, N4BP1, CCDC68, GAN, FAM171A2, CNDP2, CORO1A, TSPAN5, NELFA, EIF2S1, PARP9, PDE6D, CORO2B, ZBED4, THBS4, RAB28, KGD4, PI4K2B, FERRY3, CRADD, GPATCH2L, EBF4, PHKG1, CDSN, UNKL, DNA2, PRKAR1A, DDX17, QSOX2, OPA1, MED16, NLK, LARP1, SERINC5, TTI2, CD164, TFDP2, RIMS3, WASF2, CLEC16A, LRRC40, RAB27B, RFX5, FITM2, NXN, ITGB8, CLN8, TYK2, ANK2, TNS2, STAM2, RPN1, NUDT16, LNPEP, AGK, RFLNA, PSMD11, DMTF1, SLC26A8, TMX3, ITM2B, CDK1, GTSF1, PDF, DBNL, ATP1B1, ABITRAM, STT3A, KLHL24, MAZ, LRRC75A, UBE2C, SPCS3, COL11A1, AP3D1, PRSS33, PHETA2, RIF1, WSCD2, DLGAP5, SORBS1, BTRC, ITGAV, SCAPER, TCF12, NAV2, KIAA1143, COA4, RIDA, ANXA4, WIPF3, C6orf47, BCAT2, EXOC2, PTGES3, RIC1, HPRT1, GLS, PARVB, MRTFB, ULK3, SHLD1, MRPS9, TSPAN3, RNF39, PDCD6IP, TTLL5, C1orf21, SLC25A37, PRRC2C, AKAP11, PLAT, CLASP1, SOX4, GHR, UBTF, EXOC7, NFKBIZ, DSN1, ZNF652, PIKFYVE, COTL1, GPRC5B, HINFP, DNAJC3, MRPL34, ENTREP1, ADAM10, KIF15, AIRE, PIGR, CNNM2, CDC37L1, CDKN2C, FUT4, CCDC51, SP3, ZNF706, RTCA, HSPA1L, SLC35E2B, MAGT1, COL9A2, RLIG1, COLGALT1, OGDH, EIF3A, LAMTOR1, FUCA1, JMY, SETD2, LARGE1, ECI2, NAT10, FASTKD2, USPL1, FUNDC1, ATP11A, KPNA5, COL5A3, PITPNA, TAF11, COMMD3, ATG13, PMEPA1, KIFBP, BMS1, DIPK1A, CTU2, NPAT, SRD5A1, MLST8, NET1, LCTL, ZCCHC2, TCF7L2, SLC35D1, PTGES3L-AARSD1, TIMM9, TNFAIP6, NRDC, SRM, PTGFRN, INPP4A, FOXO1, MSI1, METAP2, PTPN12, GMPR2, NUAK1, AFF1, MEIOC, MAT2B, FAAH, SHC4, SPTLC1, TAB1, NSMAF, TENM1, AHNAK, CAMSAP2, TBC1D30, MRM2, STPG1, ZNF609, CHST7, LRRC8A, MEA1, SUPT20H, TRMT61B, HIPK1, MINPP1, RNMT, TIE1, RPL18, ATP5PF, DAGLB, CDK20, PLK4, P2RY2, CAPN15, PDCD11, STAG3, ZNF710, CHD7, UBE2H, ACER3, PPP1R3F, CFAP47, SLC36A4, TTPA, TRIM26, GUK1, UBXN7, UBAC2, UBE2Q1, BTBD3, EML2, VANGL1, RAB11FIP3, HMGN3, PM20D2, SLIT2, TMEM59, SETBP1, PPP1CA, FYCO1, NDUFS6, SPOCD1, NOL12, KPNA2, TMEM117, ARPC5, CORO6, ATP6V1D, PRPSAP1, PAPOLG, NKX3-1, APPL1, FBXO28, FAM91A1, CTDNEP1, TRAK1, IFT25, CCAR2, XRCC4, CNOT4, ARF3, RNPS1, UNC13B, DENND1A, TANGO2, DCAF6, CIRBP, ALG9, CRYBG3, AP5S1, HHEX, DDX5, TRIM33, ATOSB, ABCF2, SERINC1, NDNF, PARP6, ATP1A1, VPS13C, LDHA, CCDC39, STOML2, SUN2, STARD13, WDR47, CNTRL, ROPN1L, CCDC167, SOX13, SLC25A22, SLC27A3, IL1R1, SGPL1, COG4, RBM5, DGCR2, CHCHD4, MKKS, PHC3, RNF144A, FBRS, MAP3K2, VPS13D, DAZAP1, ZBTB38, ALDH7A1, MRC2, DIS3, PLOD3, SCAMP5, GPATCH1, SKA1, ZNF483, CHORDC1, SLC6A17, RPS6KB1, DDX50, ZNF662, MAP3K11, USP6NL, NOTCH2, CUL4B, EIF2B5, PCYOX1L, RGS10, FOXC2, PCOLCE2, SETDB1, GCAT, SDR16C5, BUB1B, FBXL5, HECTD3, SYMPK, MAFF, WTAP, RNPEPL1, FBXO42, CTSA, DNAJC13, SLC33A1, STAG1, TBC1D16, NDST1, PSMB7, GMCL1, COPA, C3orf38, PIN1, LGI1, CADM1, NUP214, NT5C2, PMP22, ANKS6, NDUFB5, ILF2, POMT1, LHFPL4, ZNF575, DHX32, NCAPH2, PHLPP1, PRR29, SCRIB, RPL27A, MAT1A, PYCR3, FAM20A, DYNLT2, ZRANB3, EFTUD2, CISD2, KANK4, JAK1, TCAP, MED4, HSPA5, DYNLL2, BCHE, PRDM16, RAB40C, PEA15, SLC25A36, AP2A1, SMARCAD1, KIF17, VPS29, EMC2, H1-0, TAF9B, MAU2, YWHAQ, MRPS23, PACSIN2, DPYSL5, NOC3L, DBR1, FANCD2, AP2A2, PAN2, CRB2, PARP11, TNN, OSBPL6, POLR1H, MAML1, LRIF1, CBR4, HDAC4, DENND2B, CDIP1, GHITM, PTPN21, RWDD3, ZC2HC1C, LONP2, CLPB, PLAUR, ARID1A
Column: mmc5.xlsx-T1-Unnamed_14
Caption: for activating mutations in expressed devil orthologous genes of the involved pathways (Figures S1G–S1I; **Table S4**)  Table S4. Variant Calling Analysis, Related to Figure 1

Paper: PMC6335503 (part 1 of 4)
